Paper: PMC2872883
Gene lists read by software from the paper's tables and supplementary files (Rummagene). Names were converted to human gene symbols, whatever the organism studied; row order is not kept.

Column: gb-2010-11-2-r23.nxml--Gene
Caption: consists of 19 normal and 15 primary small cell lung cancer samples collected from [GEO:GSE10**3**]  Ten highest TIF genes in the small cell lung cancer datasetSPCS1BTDSKP2CKS1BNFKB1IL1R1FCGR2BINPP5DST3GAL4BAAT
Genes (10): BAAT, BTD, CKS1B, FCGR2B, IL1R1, INPP5D, NFKB1, SKP2, SPCS1, ST3GAL4
